Paper: PMC8699292
Gene lists read by software from the paper's tables and supplementary files (Rummagene). Names were converted to human gene symbols, whatever the organism studied; row order is not kept.

Column: cells-10-03395.nxml--Human_Gene
Genes (8): DOCK3, DOCK4, ELMO2, ELMO3, HACE1, PAK1, PAK3, TRIO
